Source: Rummagene, which extracts columns of genes from supplementary tables. Genes are given as human symbols even where the study used another organism, and not in the table's order.

Genes (28): ADGRL2, PSMC3, ERBB2, OSBPL10, SENP6, FNDC3B, RBMS3, XPO1, SETD2, NBAS, LMTK2, HECTD1, RANGAP1, ARFGEF3, RAB3IP, DLST, ZNF609, SMARCA5, NECTIN3, PRKCI, PRMT5, YAP1, DONSON, LARP4, PDSS1, HIPK3, NRIP1, SKA3
Column: CAM4-9-9096.nxml--Gene_symbol
Caption: After in‐depth reading of the included 35 articles, we found that **2**  The role of circRNAs in the development of gastric cancerPRMT5PRKCIDONSONHECTD1ZNF609/RBMS3DLSTOSBPL10SKA3ERBB2SETD2HIPK3FNDC3BLMTK2RANGAP1PDSS1PVT1YAP1PSMC3NBASLPHN2RAB3IPKIAA1244LARP4SENP6SMARCA5PVRL3XPO1NRIP1

Paper: PMC7724307
